Paper: PMC5731633
Source: Rummagene, which extracts columns of genes from supplementary tables. Genes are given as human symbols even where the study used another organism, and not in the table's order.

Column: main.nxml--Gene
Caption: et al [4]. Sequences of the primers used in this study are provided in **Supplementary Table E2**JAK2CPN2HADHACHEK2SETD1A
Genes (5): CHEK2, CPN2, HADHA, JAK2, SETD1A
